Paper: PMC9848818
Source: Rummagene, which extracts columns of genes from supplementary tables. Genes are given as human symbols even where the study used another organism, and not in the table's order.

Column: CMMM2023-3311834.nxml--Gene
Caption: published in Nature [2]. Thus, 27 copper death-related targets were entered, as shown in **Table 1**  Targets related to copper deathATP7BATP7ASCN5AATOX1SOD1SLC31A1CCSCPAPPCOMMD1SCO2FASCOX17KCNQ1CAV3AOC3CASP8FDX1LIASLIPT1DLDDLATPDHA1PDHBMTF1GLSCDKN2A
Genes (27): AOC3, APP, ATOX1, ATP7A, ATP7B, CASP8, CAV3, CCS, CDKN2A, COMMD1, COX17, CP, DLAT, DLD, FAS, FDX1, GLS, KCNQ1, LIAS, LIPT1, MTF1, PDHA1, PDHB, SCN5A, SCO2, SLC31A1, SOD1
